Paper: PMC6165957
Gene lists read by software from the paper's tables and supplementary files (Rummagene). Names were converted to human gene symbols, whatever the organism studied; row order is not kept.

Column: pyy066_suppl_supplementary_materials.doc-0-Gene
Caption: significant associated with the GRK5 gene in the gene-based test using the additive test (**supplementary Figure 1A**)  Click here for additional data file
Genes (9): CCR9 GRK5 IFT38 NECTIN4 PDE1A RRM2 SLC25A24 TGFBR3 ZSCAN31
